Source: Rummagene, which extracts columns of genes from supplementary tables. Genes are given as human symbols even where the study used another organism, and not in the table's order.

Genes (9): CCND1, ALB, PLAU, EGFR, CASP1, CCL5, MMP9, LGALS3, IL2
Column: fphar-16-1531056.nxml-TABLE_3-Target_gene

Genes (9): CLDN4, GAPDH, WNT9B, VAV3, GREM1, CTSH, USP2, TEK, CHGA
Column: Table1.docx-0-Gene

Paper: PMC11868290
